Paper: PMC12087935
Source: Rummagene, which extracts columns of genes from supplementary tables. Genes are given as human symbols even where the study used another organism, and not in the table's order.

Column: ABR-14-38.nxml-Table_1-Target
Genes (6): CD19 CD5 CD70 EGFR MUC1 TNFRSF17

Column: ABR-14-38.nxml-Table_1-Gene-knocked_Out
Genes (6): CD19 CD5 CD70 CD83 MAP4K1 NCOR2
